Paper: PMC13537346
Source: Rummagene, which extracts columns of genes from supplementary tables. Genes are given as human symbols even where the study used another organism, and not in the table's order.

Column: v1.xml-TABLE_2-Symbol
Genes (11): BAX, BCL2, CA9, COL1A1, COX6C, GAPDH, GPX3, PAX8, PCNA, TGFB1, XPA

Column: TOX-41-975-s002.docx-0-MYOF-MEHHP_vs_MYON-MEHHP; TOX-41-975-s002.docx-1-MYOF-MEHHP_vs_MYON-MEHHP
Genes (65): ATP5F1C, ATP5F1D, ATP5MC1, ATP5ME, ATP5MG, ATP5PD, ATP5PO, ATP6V0B, ATP6V0C, ATP6V0E2, ATP6V1B2, ATP6V1C2, ATP6V1F, COX4I1, COX5B, COX6A1, COX6B1, COX6C, COX7A1, COX7B, COX8A, COXFA4, COXFA4L2, LHPP, MT-ATP6, MT-ATP8, MT-CO1, MT-CO2, MT-CO3, MT-CYB, MT-ND1, MT-ND2, MT-ND3, MT-ND4, MT-ND4L, MT-ND5, MT-ND6, NDUFA1, NDUFA11, NDUFA3, NDUFA5, NDUFA6, NDUFA9, NDUFB1, NDUFB10, NDUFB11, NDUFB4, NDUFB7, NDUFB8, NDUFB9, NDUFC2, NDUFS3, NDUFS5, NDUFS6, NDUFS8, NDUFV3, SDHA, TCIRG1, UQCR10, UQCR11, UQCRB, UQCRC1, UQCRC2, UQCRQ, VAX2

Column: TOX-41-975-s002.docx-0-MYOF-MEHHP_vs_MYOF-VEH; TOX-41-975-s002.docx-1-MYOF-MEHHP_vs_MYOF-VEH
Genes (34): ABL2, ATP5F1D, ATP5MC1, ATP5PD, ATP5PO, CAT, COX6A1, COX6B1, COX6C, COX7A1, COX8A, CYBA, FOS, GSTM2, GSTO1, GSTT2B, HRAS, MAP3K14, MAPK13, MET, MGST2, NDUFA1, NDUFA11, NDUFA3, NDUFA9, NDUFB1, NDUFB7, NDUFB8, NDUFB9, NDUFS5, NDUFS6, NFE2L2, PIK3R1, RAC1

Column: TOX-41-975-s002.docx-0-19_common_elements; TOX-41-975-s002.docx-1-19_common_elements
Genes (19): ATP5F1D, ATP5MC1, ATP5PD, ATP5PO, COX6A1, COX6B1, COX6C, COX7A1, COX8A, NDUFA1, NDUFA11, NDUFA3, NDUFA9, NDUFB1, NDUFB7, NDUFB8, NDUFB9, NDUFS5, NDUFS6
